Paper: PMC11821526
Source: Rummagene, which extracts columns of genes from supplementary tables. Genes are given as human symbols even where the study used another organism, and not in the table's order.

Column: 41586_2024_8475_MOESM9_ESM.xlsx-Fig_5d-Fig_5d_-_Genetically_encoded_protein_stability_reporter_assay
Genes (5): GOPC, SUGT1, CCND1, MTFR1L, ZMAT2
